Paper: PMC7884717
Gene lists read by software from the paper's tables and supplementary files (Rummagene). Names were converted to human gene symbols, whatever the organism studied; row order is not kept.

Column: 41467_2021_21261_MOESM8_ESM.xlsx-Data_5-Unnamed_2; 41467_2021_21261_MOESM8_ESM.xlsx-Data_5-Pairwise_comparisons_between_groups; 41467_2021_21261_MOESM8_ESM.xlsx-Data_5-Significantly_down-regulated_proteins_FC_0_5_p_0_05_shown_in_green; 41467_2021_21261_MOESM8_ESM.xlsx-Data_5-Unnamed_36; 41467_2021_21261_MOESM8_ESM.xlsx-Data_5-Unnamed_40; and 3 more
Caption: non-pancreatitis human pancreatic tissue from four developmental stages, including fetal (18–20 weeks gestation), juvenile (**5**)  Supplementary Data 5
Genes (117): ADAM10, AGRN, ANXA1, ANXA11, ANXA2, ANXA3, ANXA4, ANXA5, ANXA6, ANXA7, ASPN, BGN, C1QB, CELA2A, CELA2B, CELA3A, CELA3B, COL11A1, COL12A1, COL14A1, COL15A1, COL16A1, COL18A1, COL1A1, COL1A2, COL2A1, COL3A1, COL4A1, COL4A2, COL4A3, COL5A1, COL5A2, COL5A3, COL6A1, COL6A2, COL6A3, CRELD2, CST3, CSTB, CTSA, CTSB, CTSC, CTSD, CTSG, DCN, EMILIN1, F13A1, F2, FBLN1, FBLN2, FBN1, FBN2, FGA, FGB, FGG, FGL1, FN1, FRAS1, HCFC1, HPX, HSPG2, IGFBP2, IGFBP7, ITIH4, ITIH5, LAMA2, LAMA4, LAMA5, LAMB1, LAMB2, LAMC1, LAMC3, LGALS1, LGALS2, LGALS3, LGALS4, LGALS8, LMAN1, LUM, MFAP2, MFGE8, NID1, NID2, OGN, PCOLCE, PLG, PLXNB2, POSTN, PRELP, PRSS1, PRSS2, PRSS3, REG1A, REG1B, REG3A, S100A10, S100A11, S100A13, S100A16, S100A4, S100A8, S100A9, SERPINA1, SERPINA3, SERPINB1, SERPINB6, SERPING1, SERPINH1, SERPINI2, TGFBI, TGM2, THBS1, TINAGL1, TNXB, VTN, VWA1, VWF

Column: 41467_2021_21261_MOESM10_ESM.xlsx-Data_7-Unnamed_4; 41467_2021_21261_MOESM10_ESM.xlsx-Data_7-Unnamed_9; 41467_2021_21261_MOESM10_ESM.xlsx-Data_7-Unnamed_14; 41467_2021_21261_MOESM10_ESM.xlsx-Data_7-Unnamed_19
Caption: confirm the trends in core ECM protein expression from the MS study (Supplementary Data **7**)  Supplementary Data 7
Genes (61): AGRN, ASPN, BGN, COL11A1, COL12A1, COL14A1, COL15A1, COL16A1, COL18A1, COL1A1, COL1A2, COL2A1, COL3A1, COL4A1, COL4A2, COL4A3, COL5A1, COL5A2, COL5A3, COL6A1, COL6A2, COL6A3, CRELD2, DCN, EMILIN1, FBLN1, FBLN2, FBN1, FBN2, FGA, FGB, FGG, FGL1, FN1, FRAS1, HSPG2, IGFBP2, IGFBP7, LAMA2, LAMA4, LAMA5, LAMB1, LAMB2, LAMC1, LAMC3, LUM, MFAP2, MFGE8, NID1, NID2, OGN, PCOLCE, POSTN, PRELP, TGFBI, THBS1, TINAGL1, TNXB, VTN, VWA1, VWF

Column: 41467_2021_21261_MOESM7_ESM.xlsx-Data_4-Unnamed_2
Caption: of low-abundance proteins51. In total, we identified 3523 proteins with high confidence and quantified 206**4**  Supplementary Data 4
Genes (176): ADAM10, ADAM15, ADAM9, AEBP1, AGRN, ANXA1, ANXA11, ANXA2, ANXA3, ANXA4, ANXA5, ANXA6, ANXA7, ASPN, BGN, C1QA, C1QB, CD109, CELA2A, CELA2B, CELA3A, CELA3B, CFC1B, CLEC14A, COL11A1, COL12A1, COL14A1, COL15A1, COL16A1, COL18A1, COL1A1, COL1A2, COL21A1, COL2A1, COL3A1, COL4A1, COL4A2, COL4A3, COL5A1, COL5A2, COL5A3, COL6A1, COL6A2, COL6A3, COL6A6, COLEC12, CRELD2, CSPG4, CST3, CSTB, CTSA, CTSB, CTSC, CTSD, CTSG, CTSH, CTSZ, DCN, DPT, EFEMP2, ELANE, EMILIN1, EMILIN2, EMILIN3, F13A1, F2, FBLN1, FBLN2, FBLN5, FBN1, FBN2, FBN3, FGA, FGB, FGG, FGL1, FMOD, FN1, FRAS1, FREM2, GPC3, GPC4, GPC6, HCFC1, HPX, HRG, HSPG2, IGFBP2, IGFBP5, IGFBP7, ITIH1, ITIH2, ITIH4, ITIH5, LAMA1, LAMA2, LAMA4, LAMA5, LAMB1, LAMB2, LAMC1, LAMC3, LGALS1, LGALS2, LGALS3, LGALS4, LGALS8, LMAN1, LTBP1, LTBP4, LUM, MATN2, MDK, MFAP2, MFAP5, MFGE8, MMP14, MMP2, MMRN2, NID1, NID2, OGN, P3H1, P3H3, P4HA1, P4HA2, PCOLCE, PLG, PLOD1, PLOD3, PLXNA2, PLXNB2, POSTN, PRELP, PRG2, PRSS1, PRSS2, PRSS3, PXDN, REG1A, REG1B, REG3A, REG3G, S100A10, S100A11, S100A12, S100A13, S100A16, S100A4, S100A8, S100A9, SERPINA1, SERPINA3, SERPINB1, SERPINB6, SERPINB9, SERPINF1, SERPING1, SERPINH1, SERPINI2, SFRP1, SPARC, SPON1, TGFBI, TGM2, THBS1, THSD4, TIMP1, TINAGL1, TNXB, VCAN, VTN, VWA1, VWA5B2, VWF, WNT11

Column: 41467_2021_21261_MOESM7_ESM.xlsx-Data_4-Unnamed_9
Caption: of low-abundance proteins51. In total, we identified 3523 proteins with high confidence and quantified 206**4**  Supplementary Data 4
Genes (126): A2M, ADAM10, AGRN, ANXA1, ANXA11, ANXA2, ANXA3, ANXA4, ANXA5, ANXA6, ANXA7, ASPN, BGN, C1QB, CELA2A, CELA2B, CELA3A, CELA3B, CFC1, COL11A1, COL11A2, COL12A1, COL14A1, COL15A1, COL16A1, COL18A1, COL1A1, COL1A2, COL2A1, COL3A1, COL4A1, COL4A2, COL4A3, COL5A1, COL5A2, COL5A3, COL6A1, COL6A2, COL6A3, CRELD2, CST3, CSTB, CTSA, CTSB, CTSC, CTSD, CTSG, DCN, ELN, EMILIN1, F13A1, F2, FBLN1, FBLN2, FBN1, FBN2, FGA, FGB, FGG, FGL1, FN1, FRAS1, HCFC1, HPX, HSPG2, IGFBP2, IGFBP7, ITIH4, ITIH5, LAMA2, LAMA4, LAMA5, LAMB1, LAMB2, LAMC1, LAMC3, LGALS1, LGALS2, LGALS3, LGALS4, LGALS8, LMAN1, LUM, MFAP2, MFGE8, MXRA5, NID1, NID2, NPNT, OGN, PCOLCE, PLG, PLXNB2, POSTN, PRELP, PRSS1, PRSS2, PRSS3, REG1A, REG1B, REG3A, S100A10, S100A11, S100A13, S100A16, S100A4, S100A6, S100A8, S100A9, SERPINA1, SERPINA3, SERPINA5, SERPINB1, SERPINB6, SERPINC1, SERPING1, SERPINH1, SERPINI2, TGFBI, TGM2, THBS1, TINAGL1, TNXB, VTN, VWA1, VWF

Column: 41467_2021_21261_MOESM13_ESM.xlsx-Fig_5-Fig_5a
Genes (16): COL12A1, COL14A1, COL16A1, COL1A1, COL2A1, COL3A1, COL4A1, COL5A1, COL6A1, EMILIN1, FBN2, FN1, LAMA4, LAMA5, OGN, POSTN

Column: 41467_2021_21261_MOESM13_ESM.xlsx-SI_Fig_7-SI_Fig_7a
Genes (12): COL1A1, COL1A2, COL3A1, COL4A1, COL4A2, COL4A3, COL5A1, COL5A2, COL5A3, COL6A1, COL6A2, COL6A3
